Paper: PMC12726064
Source: Rummagene, which extracts columns of genes from supplementary tables. Genes are given as human symbols even where the study used another organism, and not in the table's order.

Column: vkaf263_supplementary_data.pdf-0-CCL27
Genes (9): IL15RA, CEACAM5, CXCL5, HGF, NGF, IL32, TLR3, LAMP3, TNFSF4

Column: vkaf263_supplementary_data.pdf-0-CCL28
Genes (8): CLEC4A, TNFSF8, IL33, OSM, LCN2, CXCL6, TNF, IL16

Column: vkaf263_supplementary_data.pdf-0-CCL3
Genes (8): CRP, IL36B, CXCL8, ICAM1, OSMR, TREM1, LGALS9, TNFRSF11A

Column: vkaf263_supplementary_data.pdf-0-CCL4
Genes (9): TREM2, ICOSLG, IL36G, CXCL9, TNFRSF11B, CSF1, IL17C, LIF, PDCD1

Column: vkaf263_supplementary_data.pdf-0-CCL7
Genes (8): EPO, IL4, IL17RB, CSF1R, LILRB2, VCAM1, TNFRSF13B, PDCD1LG2

Column: vkaf263_supplementary_data.pdf-0-CCL8
Genes (9): FASLG, PDGFA, CSF2, IL4R, TNFRSF13C, IL18, VEGFA, LTA, IFNA2

Column: vkaf263_supplementary_data.pdf-0-CD200R1
Genes (8): TNFRSF14, CSF3, PTX3, FGF19, IL5, IL18BP, VEGFC, IFNB1

Column: vkaf263_supplementary_data.pdf-0-CD27
Genes (9): S100A12, IL5RA, MERTK, FGF2, VEGFD, TNFRSF17, CSF3R, IL18R1, IFNG

Column: vkaf263_supplementary_data.pdf-0-CD274
Genes (9): MICB, FGF21, S100A9, IL19, CST7, WNT16, IFNW1, IL6, TNFRSF1A

Column: vkaf263_supplementary_data.pdf-0-CD276
Genes (9): TNFRSF1B, IL6R, MIF, WNT7A, SCG2, CTF1, IL1B, FGF23, IKBKG

Column: vkaf263_supplementary_data.pdf-0-CD3E
Genes (8): IL1R1, SDC1, CTLA4, FLT1, IL10, TNFRSF21, IL6ST, MMP1

Column: vkaf263_supplementary_data.pdf-0-CD4
Genes (8): IL7, CX3CL1, SIRPA, MMP3, TNFRSF4, IL10RB, FLT4, IL1R2

Column: vkaf263_supplementary_data.pdf-0-CD40
Genes (8): SLAMF1, FTH1, CXCL1, IL12B, IL7R, MMP8, TNFRSF8, IL33R

Column: vkaf263_supplementary_data.pdf-0-CD46
Genes (7): IL1RN, TNFSF10, FURIN, SPP1, CXCL10, MMP9, IL9

Column: vkaf263_supplementary_data.pdf-0-CD70
Genes (8): IL2, TAFA5, IL12RB1, TNFSF11, MPO, GRN, IRAK4, CXCL11

Column: vkaf263_supplementary_data.pdf-0-CD80
Genes (8): IL22, TNFSF12, KITLG, GZMA, CXCL13, TEK, IL13, MUC16

Column: vkaf263_supplementary_data.pdf-0-CD83
Genes (8): IL13RA2, CXCL16, THBS2, KLRK1, GZMB, TNFSF14, IL2RA, NAMPT

Column: vkaf263_supplementary_data.pdf-0-CD93
Genes (8): HAVCR1, LAG3, CXCL2, TIMP1, NCR1, TNFSF18, IL15, IL2RB

Column: vkaf263_supplementary_data.pdf-1-Unnamed_0; vkaf263_supplementary_data.pdf-2-Unnamed_0
Genes (10): LCN2, OSM, AGRP, IL33, TNF, CLEC4A, TNFSF8, CXCL6, CCL28, IL16

Column: vkaf263_supplementary_data.pdf-1-Unnamed_1; vkaf263_supplementary_data.pdf-2-Unnamed_1
Genes (10): ICAM1, CXCL8, TNFRSF11A, OSMR, AREG, CRP, LGALS9, IL36B, CCL3, TREM1

Column: vkaf263_supplementary_data.pdf-1-Unnamed_2; vkaf263_supplementary_data.pdf-2-Unnamed_2
Genes (11): TNFRSF11B, CXCL9, IL17C, LIF, BDNF, CSF1, CCL4, TREM2, ICOSLG, PDCD1, IL36G

Column: vkaf263_supplementary_data.pdf-1-Unnamed_3; vkaf263_supplementary_data.pdf-2-Unnamed_3
Genes (10): IL17RB, CCL7, TNFRSF13B, LILRB2, IL4, CSF1R, PDCD1LG2, EPO, VCAM1, BST2

Column: vkaf263_supplementary_data.pdf-1-Unnamed_4; vkaf263_supplementary_data.pdf-2-Unnamed_4
Genes (11): LTA, CSF2, FASLG, C1QA, CCL8, IFNA2, TNFRSF13C, IL18, VEGFA, PDGFA, IL4R

Column: vkaf263_supplementary_data.pdf-1-Unnamed_5; vkaf263_supplementary_data.pdf-2-Unnamed_5
Genes (10): CSF3, VEGFC, CD200R1, CALCA, PTX3, TNFRSF14, IL5, IL18BP, IFNB1, FGF19

Column: vkaf263_supplementary_data.pdf-1-Unnamed_6; vkaf263_supplementary_data.pdf-2-Unnamed_6
Genes (11): IL18R1, CD27, MERTK, S100A12, VEGFD, IFNG, TNFRSF17, IL5RA, CCL1, FGF2, CSF3R

Column: vkaf263_supplementary_data.pdf-1-Unnamed_7; vkaf263_supplementary_data.pdf-2-Unnamed_7
Genes (11): CD274, IFNW1, CST7, IL19, WNT16, CCL13, MICB, TNFRSF1A, S100A9, IL6, FGF21

Column: vkaf263_supplementary_data.pdf-1-Unnamed_8; vkaf263_supplementary_data.pdf-2-Unnamed_8
Genes (11): MIF, CTF1, FGF23, SCG2, WNT7A, IL6R, IKBKG, IL1B, CD276, CCL14, TNFRSF1B

Column: vkaf263_supplementary_data.pdf-1-Unnamed_9; vkaf263_supplementary_data.pdf-2-Unnamed_9
Genes (10): MMP1, IL1R1, SDC1, FLT1, IL6ST, IL10, CTLA4, CCL17, TNFRSF21, CD3E

Column: vkaf263_supplementary_data.pdf-1-Unnamed_10; vkaf263_supplementary_data.pdf-2-Unnamed_10
Genes (10): CCL2, CD4, IL1R2, IL10RB, SIRPA, IL7, TNFRSF4, MMP3, CX3CL1, FLT4

Column: vkaf263_supplementary_data.pdf-1-Unnamed_11; vkaf263_supplementary_data.pdf-2-Unnamed_11
Genes (10): FTH1, IL7R, IL33R, CD40, SLAMF1, IL12B, CCL20, CXCL1, TNFRSF8, MMP8

Column: vkaf263_supplementary_data.pdf-1-Unnamed_12; vkaf263_supplementary_data.pdf-2-Unnamed_12
Genes (9): CD46, FURIN, TNFSF10, IL1RN, CXCL10, IL9, CCL21, SPP1, MMP9

Column: vkaf263_supplementary_data.pdf-1-Unnamed_13; vkaf263_supplementary_data.pdf-2-Unnamed_13
Genes (10): CCL22, TAFA5, IL12RB1, IL2, IRAK4, CD70, TNFSF11, GRN, MPO, CXCL11

Column: vkaf263_supplementary_data.pdf-1-Unnamed_14; vkaf263_supplementary_data.pdf-2-Unnamed_14
Genes (10): MUC16, IL22, IL13, CCL23, TNFSF12, GZMA, TEK, CXCL13, CD80, KITLG

Column: vkaf263_supplementary_data.pdf-1-Unnamed_15; vkaf263_supplementary_data.pdf-2-Unnamed_15
Genes (10): IL2RA, CXCL16, CD83, CCL24, GZMB, TNFSF14, NAMPT, IL13RA2, KLRK1, THBS2

Column: vkaf263_supplementary_data.pdf-1-Unnamed_16; vkaf263_supplementary_data.pdf-2-Unnamed_16
Genes (10): HAVCR1, CXCL2, NCR1, CD93, CCL25, TIMP1, LAG3, IL15, IL2RB, TNFSF18

Column: vkaf263_supplementary_data.pdf-38-ADA; vkaf263_supplementary_data.pdf-39-ADA
Genes (6): CCL7, TNFRSF11B, IFNG, MMP10, IL20RA, CXCL10

Column: vkaf263_supplementary_data.pdf-38-CASP8; vkaf263_supplementary_data.pdf-39-CASP8
Genes (6): IL22RA1, CXCL11, CCL8, IL10, NRTN, TNFRSF9

Column: vkaf263_supplementary_data.pdf-38-CCL11; vkaf263_supplementary_data.pdf-39-CCL11
Genes (6): CD244, IL24, IL10RB, CXCL6, NTF3, TNFSF10

Column: vkaf263_supplementary_data.pdf-38-CCL13; vkaf263_supplementary_data.pdf-39-CCL13
Genes (6): IL2RB, CD274, OSM, CXCL8, TNFSF11, IL12B

Column: vkaf263_supplementary_data.pdf-38-CCL19; vkaf263_supplementary_data.pdf-39-CCL19
Genes (6): CXCL9, IL33, IL15RA, CD40, TNFSF12, PLAU

Column: vkaf263_supplementary_data.pdf-38-CCL23; vkaf263_supplementary_data.pdf-39-CCL23
Genes (5): IL18, CD8A, SLAMF1, FGF19, KITLG

Column: vkaf263_supplementary_data.pdf-38-CCL25; vkaf263_supplementary_data.pdf-39-CCL25
Genes (5): CDCP1, LIF, FGF21, IL18R1, STAMBP

Column: vkaf263_supplementary_data.pdf-38-CCL28; vkaf263_supplementary_data.pdf-39-CCL28
Genes (5): LIFR, TGFA, CSF1, IL1A, FGF23

Column: vkaf263_supplementary_data.pdf-38-CCL3; vkaf263_supplementary_data.pdf-39-CCL3
Genes (5): CST5, FLT3LG, TGFB1, LTA, IL2

Column: vkaf263_supplementary_data.pdf-38-CCL4; vkaf263_supplementary_data.pdf-39-CCL4
Genes (5): IL20, MMP1, HGF, TNF, CXCL1

Column: vkaf263_supplementary_data.pdf-39-CCL2
Genes (6): CD5, DNER, IL4, TNFSF14, IL17A, S100A12

Column: vkaf263_supplementary_data.pdf-39-CCL20
Genes (6): EIF4EBP1, IL17C, CD6, VEGFA, IL6, SIRT2
